Source: Rummagene, which extracts columns of genes from supplementary tables. Genes are given as human symbols even where the study used another organism, and not in the table's order.

Genes (14): FOXA2, GLUD1, UCP2, PMM2, HNF4A, CACNA1D, HNF1A, GCK, SLC16A1, HK1, EIF2S3, KCNQ1, HADH, PGM1
Column: fped-10-901338.nxml--Unnamed_1
Caption: by mutations in genes involved in the regulation of insulin secretion from pancreatic β-cells (**Table 1**)  Principal genes involved in congenital hyperinsulinismABCC8-KCNJ11KCNQ1CACNA1DSLC16A1HNF1AHNF4AFOXA2EIF2S3GLUD1GCKHADHUCP2HK1PMM2PGM1

Paper: PMC9538154
